Source: Rummagene, which extracts columns of genes from supplementary tables. Genes are given as human symbols even where the study used another organism, and not in the table's order.

Genes (17): IDH1 IDH3G PFKM PKM GAPDH MDH2 ACO1 ACAT1 ACO2 ACAT2 ACLY MDH1 PFKL IDH2 PGK1 DLST HK3
Column: Table_1.docx-0-Gene_Name
Caption: total of 17 aerobic oxidative metabolism-related proteins were identified in urinary exosome proteins ( **Table S1**)  Differential analysis of target proteins expression between males and females. (A) Expression analysis of four proteins in diabetic males (DM male, n=26) and diabetic females (DM female, n=26). The pictures are GAPDH, PFKM, ACO2, MDH2 in order. (B) Expression analysis of the four proteins in normal males (NC male, n=28) and normal females (NC female, n=27). The pictures are GAPDH, PFKM, ACO2, MDH2 in order  Click here for additional data file

Paper: PMC9515495
